Gene lists read by software from the paper's tables and supplementary files (Rummagene). Names were converted to human gene symbols, whatever the organism studied; row order is not kept.

Genes (7): SOX9 SFRP2 EPHB3 PAX3 NFIA ALX1 MAFB
Column: pcbi.1012617.s002.xlsx-Table_J_in_S2-Unnamed_3

Genes (6): KLF4 PKDCC TBX15 LHX9 SFRP2 PAX3
Column: pcbi.1012617.s002.xlsx-Table_K_in_S2-Unnamed_3

Paper: PMC11661606
